Source: Rummagene, which extracts columns of genes from supplementary tables. Genes are given as human symbols even where the study used another organism, and not in the table's order.

Genes (18): ABCA1, ARAP3, CXCL3, DDB2, ESR1, ESRRG, FABP1, GRB10, HDAC3, IL4R, IL6, JAK1, MMP9, MSR1, PPARGC1A, SAMD14, STAT6, THRB
Column: v1.xml-Table_2-Unnamed_2

Paper: PMC3677562
